Paper: PMC13606069
Source: Rummagene, which extracts columns of genes from supplementary tables. Genes are given as human symbols even where the study used another organism, and not in the table's order.

Column: v1.xml-Table_1-Target
Genes (7): IL10, PDLIM7, TLR3, BCL2, BAX, NFKB1, CASP3
